Paper: PMC10950802
Gene lists read by software from the paper's tables and supplementary files (Rummagene). Names were converted to human gene symbols, whatever the organism studied; row order is not kept.

Column: mmc1.docx-7-Symbols
Genes (12): MX2 GNAS TPP1 HMGB2 VPS35 PITPNA TKT CDK6 DCN USP7 MYCBP PIP4K2A
